Paper: PMC11079045
Source: Rummagene, which extracts columns of genes from supplementary tables. Genes are given as human symbols even where the study used another organism, and not in the table's order.

Column: 41598_2024_61451_MOESM2_ESM.docx-0-Genes
Genes (5): LRBA MAPK10 GAPDH P4HB LRRC34
